Paper: PMC11260097 (part 1 of 2)
Gene lists read by software from the paper's tables and supplementary files (Rummagene). Names were converted to human gene symbols, whatever the organism studied; row order is not kept.

Column: pnas.2313370121.sd01.xls-Negative_Regulators-Entrezgene_Symbol
Genes (347): PLEKHH3 NAGK SOX18 HCAR2 POLD2 NTN1 MEF2B SOD3 WNT9A EGFL6 INSL3 SAP18 RELN ACTB USP43 SNTG2 CIBAR2 ABCE1 GGA1 NIP7 PLVAP CHST12 CGREF1 RCN3 COL9A2 GOLGA7B ART5 TPRG1L CLDN15 GUCY1A1 SCO2 TMEM132E RPL15 ABHD14B XPNPEP2 H2BC17 FAAP20 TPM1 OR2M2 OPN4 MYH7B LHX5 MRGPRX4 ATF7IP CCL3L3 SCAMP3 GPR132 DDAH1 NIFK MINDY2 XPR1 PRAMEF10 HSPA2 SULT1A3 C20orf204 CHST3 SELENOM ANKRD23 ZSCAN2 ZNF467 PPP2R2A MUC5AC PRR4 ZNF197 KAT5 AHCTF1 ENOSF1 SNAI3 SP1 ARL8A KDELR3 MEN1 DHH NPDC1 DYNLRB1 GGT6 SLC16A5 MEF2C ABI2 CSE1L SRP72 AKR7A2 PLAGL2 WDR46 CAMTA2 H2AJ IL23R DAB2IP UQCC2 ZNF69 DPEP1 NCR3 UBN1 LIF PNPLA1 COA7 SPATA31H1 S100A13 ANKRD46 MSS51 DDC RBM25 RANBP2 USP54 HSD17B10 FMN1 KLRD1 DR1 DDB2 NUTM2A ATP5MGL GRP OR6B3 ZNF41 NOSTRIN OR10G3 LIN7B FGF7 C4A ING3 TSSC4 H4C9 CLDN14 ISL1 EBNA1BP2 JAKMIP3 MLLT6 OR10H1 RTL8A USP14 CTSZ ALDH1L2 UBE2I ZFP37 TMTC4 PSME3 SERPING1 APOBR UTP6 AAMP CTCF USP37 CIRBP CHAF1A GSPT1 GK5 DTNB HNRNPA3 TRHR EGFL8 TEX28 TXNRD2 GSTZ1 PSMB2 PKD1L3 HIKESHI PBX4 CATSPERT PLEK2 OMA1 PHF5A KDF1 ARMCX1 SPATA2 ATG4C RPL26 KRABD5 CADPS2 CDC42BPA SERPINB13 IGLL1 SOX4 DRAP1 RPL30 CCDC7 RTF1 ADAMTS10 PLAG1 GPR150 RPL28 SLC16A10 GPI OXCT2 IL3 CCDC183 STK4 SELENOH DNAJB6 KIF17 MCC CLCN7 FAM53B B4GALNT2 ATP5MF OTUD7A CSGALNACT2 SCRT1 POU4F1 CFAP157 ZNF48 FUT8 ITPA OTX1 INS RNF20 COASY BTAF1 USP21 DUSP29 HTRA1 KIAA1958 ACTL6A KRTAP4-1 MARCHF2 TGFB3 SLC33A2 MEGF8 DNER PDX1 FIBCD1 CLEC4C APOBEC3A CDIN1 LIN37 DDX24 ZFP82 CD226 RAD21 NKX6-3 COX7A2L LRRC58 NCKAP5 WDR36 PYDC1 CNOT10 MIEF2 ARRDC3 ZC3H10 MTX2 PRDX6 PRMT2 KRT37 DNAJC4 MYO7A AMER2 DACT3 SP6 AACS ACAP3 STX8 WDR83 PAF1 EP400 PSCA TNFRSF17 NDUFA6 TAPBP SPATS2 MBD5 STRIP2 PCED1B FMC1 NKX2-5 DYSF ZC3H11A TMEM125 PDCL MPG TRIM54 ITGB1BP2 JSRP1 PABPN1 NXPH4 DLL1 CCDC171 AIF1 MOB3A PRPF40A PPM1M FGFBP2 RPTN EIF2AK4 BORCS6 KCNJ8 ITPRID1 EIF3D RASGRP3 GRK6 SRSF3 KCNRG FBXO6 OPRD1 PNRC2 GATM AQP12B STMN2 RCAN2 FOXN3 NPC2 NDUFA2 MAPK8 CCL17 ASB6 TRMT10B SYVN1 TUFT1 RGPD4 NPM3 DLX6 TNS1 TRAK1 ATN1 P2RY11 RYR2 FKBP3 LETM2 RNASEH2C IL17B ARSA CFAP47 BCS1L COL6A3 XKR6 SPNS2 GEM HMGA2 EBF2 SLX9 ZNF493 BEX2 ABCC10 HSPA1B PRSS12 POLD3 ZNF582 ADGRA1 TP53 NLRP4 DHRSX SUMF1 TM6SF2 SPON1 PRDM12 CHODL RUVBL2 NSA2 HNRNPM

Column: pnas.2313370121.sd01.xls-Positive_Regulators-DHCR7
Genes (194): ZNF589 SLC29A1 MIER1 CFH SLC43A3 PSMA2 INTS6 TMEM88 SLC20A1 ARX AKT2 BYSL PSMD14 SF3B1 TEX36 XPO1 MED7 HNRNPF LTBP3 RET UBC ARFGEF1 PLEKHS1 IK COPA RPL13A INTS1 RPL37 NUP62 OR6N2 TAX1BP1 VIL1 CD101 NCKAP5L CXCL1 TUBA1B MESD PRPF8 PIWIL2 IFNAR1 PYGM EIF4A1 EIF3B CCNC RPS16 GTF2A1 RTL10 MBNL3 RPS19 SLC18A2 DNAJC7 YWHAB EIF1AX ARCN1 SH3BP5 MAPK11 RPAP2 SPAST TRIP12 MED28 PCDHB5 SELE SGCZ PODNL1 SNAP25 PRPF31 MRPL52 RPL37A TMEM120A CDC14B MOV10 GSDMB EGFR PLXDC1 VCPKMT ELF4 SEH1L MPV17 RPS15A HSF1 CD4 RPGR BAGE SPANXA2 ABCA7 SUN5 HCLS1 CFAP91 RBM22 ZNF501 EPHA6 PXN RAN MFAP1 UBB ENTPD7 TEKT5 DES SNU13 HNRNPC TNFAIP2 LYSMD3 CTBP1 EIF2S1 DARS1 SART1 DEFB127 OR4C3 ANLN SCD TTYH2 IL36R EIF4G1 PREX1 NDUFAF5 HLA-DOA GCNT1 NRAP COMT JADE2 SF3A3 TREML2 NDE1 MIA2 PSMD8 HEMGN PHB1 SUPT5H E2F5 RBPJL GC HDX CLEC14A MAP9 MMP26 CACTIN UBE2J2 PYY RPL32 GZMM C9orf153 RIT1 MED27 MCF2 XAB2 IL2RA MRTFB MT-ND3 CENPA LPXN ZNG1A TBC1D24 RPL10 SALL1 STAR TRIM50 GTF2A2 POLR2B RPS3 COPB1 MRPL47 MED23 DNMT3L GID4 ECE1 SPMAP2 NAB1 DEFB126 MED12 ITSN2 LTA4H GPR19 AP2M1 MED21 NXT1 SPATA33 RPS4X RASL11B SYNE3 MED6 CBLL1 YJU2B RAB33B RIC3 JMJD6 OR6V1 SDHC LONRF3 KARS1 NLRP14 MED14 POLR2A ATP6V1C1 SAP30L

Column: pnas.2313370121.sd02.xls-Positive_Regulator_GSEA-Unnamed_1
Genes (203): MBNL3 MAPK11 BYSL IDO2 LYSMD3 MED7 RPS3 COPB1 PYGM XAB2 UBC EIF1AX PLEKHS1 GPR19 CTBP1 RPS4X MPV17 PYY EIF4A1 SPATA33 ZNF589 PRPF31 TAX1BP1 HEMGN SLC18A2 VIL1 CXCL1 YJU2B PSMD8 TUBA1B IL36R SUN5 MCF2 NDUFAF5 CDC14B LTA4H UBE2J2 SNAP25 POLR2B AKT2 TTYH2 HDX UBB INTS1 LTBP3 IFNAR1 ANLN ATP6V1C1 SELE NLE1 EIF2S1 RASL11B EIF3B POLR2A VCPKMT RET PSMD14 TBC1D24 OR6V1 ENTPD7 STAR NDE1 DEFB126 SF3B1 RTL10 HNRNPC HNRNPF SART1 NXT1 PHB1 RAB33B DNMT3L JMJD6 COPA TNFAIP2 MED21 PIWIL2 INTS6 C3orf85 XPO1 GTF2A2 CFAP91 IK MESD NLRP14 GZMM SYNE3 OR4C3 DARS1 SUPT5H PCDHB5 TMEM88 MRPL47 RIC3 MRPL52 DES SGCZ MFAP1 LONRF3 TEKT5 MED6 CD101 DHCR7 SPMAP2 C9orf153 ZNF501 EIF4G1 MRTFB NUP62 SAP30L ELF4 NCKAP5L SPANXA2 ITSN2 CBLL1 SLC29A1 MED27 MED28 PSMA2 CD4 RPL32 TREML2 AP2M1 MED23 RPS19 RPS16 DNAJC7 KARS1 RBM22 SEH1L RPL13A RPL37A E2F5 ABCA7 EVPLL CENPA GCNT1 RIT1 SALL1 CWC22 CACTIN GTF2A1 TRIP12 ECE1 SF3A3 CFH HLA-DOA RPL37 MAP9 EPHA6 RPL10 HSF1 RAN MOV10 MED14 MT-ND3 ARFGEF1 SLC20A1 TEX36 JADE2 PREX1 MMP26 CCNC YWHAB TMEM120A SNU13 CLEC14A GC RPGR MIER1 SH3BP5 JMJD8 SPAST IL2RA GID4 RPAP2 MIA2 ZFR2 ARX PLXDC1 PLK1 NAB1 RPS15A HCLS1 PXN OR6N2 ZNG1A EGFR COMT PRPF8 PODNL1 GSDMB TRIM50 SLC43A3 CES4A SCD ARCN1 DEFB127 RBPJL SDHC MED12 NRAP LPXN

Column: pnas.2313370121.sd02.xls-Negative_Regulator_GSEA-Unnamed_1
Genes (371): TRMT10B USP54 CHAF1A NUTM2A ZC3H10 STRIP2 CHAC1 KASH5 CCDC7 APOBEC3A IGLL1 HCAR2 PRDM12 IL23R MRGPRX4 USP14 CSE1L DLL1 FAM53B NIP7 ZFP37 ABCE1 DNAJC4 HSPA2 TEX28 FAAP20 PSMB2 KRT37 GK5 MEN1 UQCC2 DLX6 SUMF1 RNASEH2C MYO7A CCDC171 NLRP4 AAMP DDAH1 GSTZ1 DUSP29 NXPH4 GGT6 NDUFA2 XPNPEP2 OR6B3 PSCA RCN3 RPL28 POTED SNAI3 GRK6 ADGRA1 KAZN SYVN1 PHF5A RTL8A TPM1 UTP6 HMGA2 ARRDC3 AACS SIAH3 MEF2C CNOT10 DRAP1 FMN1 MAP3K8 DPEP1 TRIM54 KIF17 PPP2R2A DYNLRB1 HSPA1B C4A MOB3A PLAG1 SRP72 RUVBL2 CTCF PDX1 KLRD1 DR1 EBNA1BP2 AQP12B ITPA CHST12 ATG4C P2RY11 ABI2 DDX39B NPC2 USP37 ABHD14B FOXN3 EBF2 PYDC1 SPNS2 GUCY1A1 WDR83 KAT5 RGPD4 ATN1 SCO2 RASGRP3 LETM2 AIF1 WNT9A COX7A2L SPATA2 ZNF654 EMD OTX1 SCRT1 TPRG1L PRR4 ACTB BORCS6 HNRNPM MINDY2 DDB2 DDC POLD2 MTX2 OR10H1 FGFBP2 ADAMTS10 PNPLA1 RAD21 NIFK STX8 MIEF2 PRAMEF10 NAGK B4GALNT2 LRRC58 CATSPERT MAPK8 PAF1 LIN7B TAPBP TMTC4 ZSCAN2 REC114 RPTN H2AJ C2CD4A TNFRSF17 NOSTRIN XPR1 RPL5 OTUD7A NCR3 IL3 ARMCX1 TMEM132E PLEKHH3 TNS1 DHRSX UBE2I CLCN7 PLEK2 GGA1 COL9A2 CCL3L3 CAMTA2 S100A13 RPL15 ARL8A BEX2 KCNRG OR2M2 RTF1 ABCC10 EP400 ITGB1BP2 RABGAP1L SCAMP3 INSL3 CLDN14 TM6SF2 TRHR ANKRD23 MYH7B ENOSF1 SPATS2 PABPN1 BCS1L PBX4 OR10G3 MBD5 OPRD1 NDUFA6 SELENOH AMER2 ZNF197 SRSF3 WDR36 SOX18 USP21 C20orf204 LRRN4CL ACTL6A HIKESHI KRTAP4-1 CSGALNACT2 ADAMTS6 PKD1L3 KIAA1958 FKBP3 INS SERPING1 NKX6-3 RNF20 NSA2 EIF3D CGREF1 PDCL SOX4 ZC3H11A ITPRID1 TECPR1 SLC33A2 ZNF48 GRP CCDC183 SLX9 CIRBP IL17B TUFT1 DHH ANKRD46 TGFB3 IGLON5 AHCTF1 COA7 RPL26 PRPF40A GOLGA7B H2BC17 PCED1B SLC16A5 ART5 MCC SHFL GEM LIF POM121C ISL1 AKR7A2 USP43 ARSA PRMT2 HTRA1 PSME3 NPDC1 PRDX6 ASB6 CLDN15 CDC42BPA CTSZ RPL30 GPI MARCHF2 ZNF843 PABPN1L DTNB POLD3 ING3 RBM25 PLAGL2 STK4 ATP5MGL VSIG10L2 APOBR NKX2-5 GPR150 TMEM125 FIBCD1 GPR132 TXNRD2 CCL17 BTAF1 FMC1 FUT8 EGFL8 MLLT6 MEGF8 OPN4 KDF1 EGFL6 SAP18 ALDH1L2 LHX5 XKR6 TSSC4 NCKAP5 MEF2B GATM SNTG2 ZNF582 ATF7IP PNRC2 TRAK1 COASY DACT3 RANBP2 TP53 WDR46 FGF7 NTN1 SP6 MSS51 CADPS2 PLVAP DAB2IP CHODL KIAA0825 HSD17B10 RCAN2 CHST3 SERPINB13 EIF2AK4 POU4F1 PRSS12 CIBAR2 MPG ACAP3 OXCT2 GSPT1 OMA1 DNER NPM3 KRABD5 SULT1A3 DYSF ZFP82 ZNF69 KCNJ8 PLEKHG7 RYR2 MUC5AC ZNF41 SOD3 JSRP1 SLC16A10 SPON1 PPM1M SPATA31H1 CFAP157 ZNF493 CFAP47 KLHL30 STMN2 FBXO6 CLEC4C JAKMIP3 RELN COL6A3 KDELR3 ZNF467 DNAJB6 ATP5MF DDX24 SP1 LIN37 CD226 H4C9 UBN1 CDIN1 SELENOM

Column: pnas.2313370121.sd03.xlsx-Supplementary_Table_2_Related_t-id
Genes (99): DDIT3 CIART CHIC2 FBXL3 MTLN EPHA2 PRR15 RNF43 MICB TXNIP ATP13A3 SQSTM1 RAB11FIP1 PLAU HES1 STRIP2 C3orf38 ARHGAP31 DEDD2 JMJD6 KCTD13 IER5L CHAC1 WHRN DUSP2 FOXP4 MAP3K6 MLLT11 SNRNP48 ZNF852 SMIM15 RBL1 TM2D2 MBOAT7 UBR3 ZFAND2A SPRED3 AGR2 GPSM2 DKK1 HSPH1 RCOR2 TBC1D30 ACTRT3 ZNF503 AZIN1 ATXN7L3B KLHL25 F2RL1 PRDX4 KDM5A DNAJB2 C17orf58 AP4B1 PHLDA1 BRF1 TBX3 KCNJ11 ANKRD42 SHISA3 RTL10 AFF3 DNAJB1 SLC16A9 BAG3 FST JUNB ZNF672 TIPARP NFATC3 TSHZ1 OSBPL1A UBC HSPB1 CHORDC1 SMAD1 DNAJB6 MLKL TRIM26 UBB TNFRSF12A HSPA1A HSP90AA1 PRDM10 CYP39A1 METAP2 SLC12A7 DNAJB4 IER3 DAGLB HSPA1B IER5 HSPA4L PLAUR KLF6 GYS1 DUSP6 SOS1 RANGAP1

Column: pnas.2313370121.sd05.xlsx-Sheet1-Gene
Genes (294): MAGI3 EYA3 ZMYND19 RNF216 BAG3 POLR1G ARID5B HILPDA TES TRIM16 SMARCA2 P4HA2 NNMT SSTR5 CCNO BRF1 NRBF2 PLAUR LRIF1 HERC4 EIF2AK3 LUC7L ZFYVE1 IRF2BPL CDH11 NKRF SLC20A1 HSPA1B SMAD1 GPAT4 SNRNP48 SAA1 DNAJB11 RAB3D ZNF346 HERPUD1 CDK12 PLEC CHRNA5 HIVEP2 CERS6 CBX6 AZIN1 DNTTIP2 ST3GAL1 WHRN BANP KIAA0040 ELF1 MARK3 RALGDS ZC3HAV1 CPEB4 DGAT2 HEY1 TNFSF9 PPRC1 PLPPR5 MLKL TPBG EFNA5 PAQR4 TRIB1 MICB HSP90AA1 CDC42EP2 UBL4A OSBPL1A TRPM7 FLVCR1 TMEM263 MICA JMJD1C CLN8 BAZ2A FEN1 CEBPG GOLPH3L TM2D2 TBPL1 PPARGC1B CD59 PUS3 RANGAP1 MARK2 AZI2 RND3 RYBP GBP3 KCNJ2 TSHZ1 MSX1 HSPA1A RNF43 HLX PIGW DNAJB6 ZNF687 MMP16 CREBBP SAA2 ANKLE2 RAB11FIP1 ARHGAP21 FHOD1 HIPK3 MAST4 DKK1 TARS1 PRDM8 SRP19 TICAM1 SEL1L P4HA1 SLC12A7 LYSMD3 SUGT1 MICAL1 GPBP1 CIART ZFAND2A GOLGA8B PIM1 FCHO2 TMEM131L KDM5A MKNK2 HSPB8 DNAJA4 SESN3 UBB MT1E DGKQ IER2 DGKE PDIA4 NECAP2 MERTK SIX4 SDF2L1 MBP CNOT11 MID1 HSPA4 GCH1 MID2 RNF8 PHF8 DCLRE1B ISL1 ARG2 TMEM39A CHAC1 CDIP1 RSRP1 BTN2A2 PNRC1 BEND4 ZNF281 TRIM26 DFFB DNAJB9 NFATC3 RIOX1 PDIA3 GNB1L C1orf198 RAB5C ANXA1 PLEKHG3 HSPB1 CRYAB MGAT1 AHSA1 MANF ADNP2 OPHN1 ATF4 RPS9 CALR TPT1 FN1 USP36 CDKN2C SIAH2 DNAJB1 SRXN1 NUDT4 IER5 RSBN1L ANKRD42 MTNAP1 DDIT3 MBOAT7 CLK4 ARHGAP5 TGOLN2 PGF SLC1A3 TBC1D30 STAT2 MON1B PTGES3 RBM25 BBX CWF19L2 FBXL20 UBE2D1 AHCYL2 SELENOK SPRED3 MSI2 KLHL25 PRSS16 SOS1 ZBTB8B MATCAP2 MCU ABHD17C FOSB RBM4B KLF6 RDH13 DPYSL2 XBP1 PLOD2 CLUH CXCR4 KHDC4 GULP1 TGFBI LFNG SPATS2 C3orf38 LRP8 UBE2B TCEAL9 CNOT6L HSPA5 ZNF165 LRFN4 SESN2 ARK2N HSP90B1 DCAF16 HSPH1 CDK2AP2 CHORDC1 RECQL4 BRD2 DNAJA1 NUDC DEDD2 LDAF1 DUSP16 DDIT4 CACFD1 DNAJB2 GSE1 SLC33A1 GJA1 CACYBP RTF1 TENT4B KHDRBS3 SAMD4A MRPL18 SAMTOR SPINDOC BTG1 ZNF804A CADM3 PTGES TBX3 OTULIN CTDSP2 KANK1 GPR87 JMJD6 MCM4 TOR4A TSC22D2 KRT81 COL1A2 CPOX AGRN ACBD3 PRR13 MCL1 AHCTF1 ARHGEF26 DNAJB4 HSPA4L PPP1R10

Column: pnas.2313370121.sd07.xlsx-MA_PC3M_siNT5_Basal_H1_reproduc-Nearest_Ensembl
Genes (339): BCHE IGFL4 PCBD1 SHH FXR1 SPIDR RBM23 IRF2BP2 CLSTN1 ARL8B AVIL TBPL2 LRIG3 MSN CACYBP NEIL2 ZBTB35 BCO2 ADCY7 TOB1 GDNF SPATS2L KIAA1549 CLU JPH3 DIRAS3 AZIN2 L3MBTL4 NXN CFAP91 EARS2 HSPA1L ARMCX4 ARHGAP24 ZDHHC20 ADCY9 F3 FBXO11 PRAG1 MACIR LRIF1 SAT1 ZNF395 HSP90AA1 MDM4 RANGAP1 TXN PTPRO RAP1GAP2 MBOAT2 LYZL4 PMS2 ATPSCKMT CDK3 TLR5 PTGES3 LDB2 HOMER3 CLIC4 DSCAML1 ANKRD60 SUCNR1 MMP13 PAG1 PDHA2 IQCK LPAR1 NACA2 CHRNA2 SLC25A37 ARRB1 MPDZ HAS2 TPT1 AANAT ALK ARHGAP18 KLHL25 ARHGAP12 COBL CSRP2 SEC23IP DICER1 SCN8A UBE2D3 SLC10A6 NPNT SATB2 WIPF3 ST13 IDS TENT4B SLC35F3 CDKL3 TCP11L2 RBPJ LAMB1 GSDME VPS37D MORC4 EFEMP1 DOK6 RNF19B UBC GREM2 LZTFL1 STIP1 CLDN2 NCK2 ASPH CCDC117 TMPRSS9 ABTB2 PHACTR3 MARK3 NANOS3 RAB40AL SMURF2 AHSA1 FKBP4 NINL SOD1 CHORDC1 PACRGL PTOV1 RCN1 TNC NOP53 PLCD4 LRATD2 CMBL DNAJA1 TNFSF18 ANXA1 CCT5 CACNA1A C17orf67 FAP GTF3C3 SAMD5 RNF43 HSPA1B SLC5A3 KLF2 KIAA0930 CREB3L1 TMC1 EPHA3 KDM4B PREX1 PXDN SNAP23 MST1R ZNF557 CTBP2 PPP4R3C FMO4 KLHL26 TCF7L2 C6orf118 CDC42EP4 METTL8 TNXB ASPN VSTM5 KIAA1671 CCT7 DNAJB6 ARHGAP19 HTR2A CHD3 GPR78 DYNC1I1 JPH4 PTPRK SPAG17 NYX PRDM1 NUFIP1 TEX26 PALM2AKAP2 KCNS1 BCAR3 TBC1D31 SMIM20 DCTN6 PNLDC1 PAX8 DNAJB4 CCT3 REDIC1 CELSR1 BCL10 RSRC2 PTK2 CNRIP1 CGAS DEDD2 MBP NDST1 SETMAR NXT2 POLI CAP2 CLDN24 ZNF473 PROM2 TRAF1 FAM13A TRAF3 MID1 LSM4 VRK2 NOS1 SLC38A1 ANK3 IRAK2 HMGB1 FAM47E SPINK9 ITPRID2 SLC39A14 SHC4 UQCR10 NEDD4L CHP1 PECAM1 PDXK OSBPL6 UBB HSPA6 TRA2B AK4 SLC35B4 STARD13 NUDC PGK1 LOXL1 DOCK10 MAPKAP1 STAG2 XPO1 SLC7A5 MRPL33 RIMS2 ZMAT4 PLEKHG1 SH3KBP1 DNAJB1 NSG2 P4HA1 CARD16 TPD52L1 ARHGAP29 HSPA8 OAS1 CD34 LIAS THSD4 NR2F2 C12orf42 KSR1 HSPH1 FBXW10B RAI14 FUT5 MRPL13 MRPL18 TTI1 PRKCE TIMM21 ARAF FBXL14 PID1 CKS2 WNT2 JSRP1 USP26 HSPD1 BANF1 DEK KCNK10 NTN5 NCALD ARHGAP26 CA12 FABP5 IGF2BP1 PWWP3A BMP4 SEPTIN9 ELFN2 WDR13 CMIP NFIB TEX53 MED4 HSPB1 XIRP2 WNT3 BAG3 PGAM5 SYNE3 FAR2 USP9X ARRDC2 MATR3 USP44 CES4A HSPA4L BHLHA9 PRDM5 SH3GL3 TSPAN11 SLC38A11 TRAK1 CSGALNACT1 BCKDHB YWHAZ ABHD3 ARK2N TAF1B E2F7 METTL27 HSP90AB1 EPHX1 RANBP3 RPH3AL TMEM95 PLD1 SPEN SMYD3 SELENOW CLIC2 CCT4 SPHK2 PPID HAO2 RHBDD2

Column: pnas.2313370121.sd07.xlsx-MA_PC3M_siNT5_Basal_H1_reproduc-Gene_Name
Genes (340): MACIR KCNK10 CGAS ANXA1 PALM2AKAP2 LYZL4 PECAM1 CAP2 MARK3 SMURF2 LDB2 ABHD3 AK4 KLF2 DNAJB6 UBC KSR1 GSDME MRPL18 SAMD5 SNAP23 SEPTIN9 LRATD2 HSPH1 NOX5 ZNF395 DOK6 CCT7 KIAA0930 PAX8 HSP90AA1 FAR2 USP44 CACYBP SETMAR ARHGAP19 ARL8B NXN PTK2 GDNF CLIC4 PNLDC1 JSRP1 LZTFL1 FBXW10B NACA2 TNXB KDM4B HSPA1B ASPN EARS2 DIRAS3 THSD4 PTPRO PRKCE REDIC1 OSBPL6 MSN LRIF1 GPR78 TSPAN11 TIMM21 BCKDHB DSCAML1 RNF19B POLI DNAJB1 PLEKHG1 NYX HOMER3 MED4 SELENOW CD34 CCT4 VPS37D CDC42EP4 JPH4 CSGALNACT1 FAM47E SLC25A37 NFIB SLC35F3 RPH3AL DOCK10 CHRNA2 DNAJB4 SH3GL3 ADCY9 MAPKAP1 PGK1 CHP1 ST13 CREB3L1 UBB MID1 C6orf118 ZBTB35 DEDD2 FBXO11 OAS1 ANKRD60 MORC4 ZMAT4 SLC38A1 METTL8 TMC1 YWHAZ DYNC1I1 AVIL NCK2 ANK3 TENT4B ARHGAP26 ARAF SAT1 KCNS1 TMPRSS9 LPAR1 AANAT ALK SHH SPAG17 AZIN2 SHC4 TLR5 RAP1GAP2 PLD1 NCALD PID1 ZNF557 STARD13 HTR2A KLHL26 ARRDC2 HSPA4L NR2F2 NUFIP1 TXN E2F7 EPHX1 SEC23IP RSRC2 ARHGAP24 C17orf67 IGF2BP1 RBM23 DNAJA1 EFEMP1 CDKL3 TRAF3 FAP PRAG1 LSM4 CSRP2 ITPRID2 PXDN ARHGAP12 PREX1 FBXL14 SATB2 TCF7L2 CMIP PTGES3 HSPA1L SMYD3 SPATS2L CMBL SLC10A6 PLCD4 BAG3 MBP WNT2 PDHA2 BCL10 ZDHHC20 CACNA1A IQCK HSPB1 BMP4 RCN1 FMO4 SPIDR HMGB1 USP26 NEDD4L NXT2 PDXK USP9X PTPRK PCBD1 BCO2 ARHGAP29 TRA2B NSG2 FXR1 NOS1 RNF43 ARHGAP18 FUT5 SMIM20 TPT1 XIRP2 SCN8A XPO1 TCP11L2 UBE2D3 PAG1 IDS TRAK1 MRPL13 PHACTR3 CNRIP1 SPEN MPDZ METTL27 MST1R ABTB2 PMS2 KIAA1671 WIPF3 SLC5A3 PRDM5 CLIC2 SYNE3 ARMCX4 RANBP3 GTF3C3 KLHL25 PRDM1 WNT3 HAS2 TNFSF18 JPH3 CLDN24 BHLHA9 P4HA1 IRF2BP2 CELSR1 NDST1 PTOV1 MBOAT2 NBL1 IRAK2 RIMS2 WDR13 SLC7A5 RHBDD2 RAI14 NPNT BANF1 AHSA1 CCDC117 NANOS3 PGAM5 NINL ARK2N RBPJ CES4A HSPA6 SLC39A14 RAB40AL TEX26 MATR3 CLDN2 L3MBTL4 FABP5 LRIG3 TEX53 FKBP4 F3 CHORDC1 TPD52L1 CDK3 ADCY7 MDM4 ZNF473 VRK2 GREM2 SPINK9 CLSTN1 NTN5 C12orf42 TTI1 STAG2 CCT3 PPID TNC NUDC ARRB1 SPHK2 HSPA8 TBPL2 SLC35B4 KIAA1549 COBL TAF1B DICER1 DCTN6 LOXL1 IGFL4 NEIL2 MMP13 SOD1 ASPH TBC1D31 UQCR10 DEK HSPD1 TOB1 LIAS STIP1 TMEM95 CLU CCT5 VSTM5 ELFN2 CHD3 CFAP91 FAM13A HAO2 PACRGL CTBP2 PWWP3A LAMB1 SUCNR1 PPP4R3C EPHA3 HSP90AB1 CKS2 RANGAP1 SLC38A11 CARD16 ATPSCKMT BCHE SH3KBP1 MRPL33 TRAF1 CA12 NOP53 PROM2

Column: pnas.2313370121.sd08.xlsx-MA_PC3M_siNT5_HS_H1_reproducibl-Nearest_Ensembl
Genes (1956): ATOH1 KDF1 PMVK MACF1 ANXA1 PARD6B PRKAA1 VDAC1 HKDC1 MAP3K4 SYT1 PRMT3 CPNE3 STAM2 PRKCE PRAG1 DTNBP1 ITGB5 GPC6 NEDD4L FNDC3B DNAJC7 HVCN1 INIP BORCS5 MYO1E HMGB1 DDX24 DYNLT2 SPTBN2 CDH17 BTC TIAM2 NYX JARID2 DHX29 ABTB2 BCL10 RBM23 CERS6 LDHD SMLR1 GCM1 EBF3 ADCY9 TPT1 CFAP300 NAP1L5 CMBL ZNF395 BEND4 SIX4 SORT1 SERPINI2 TRPM4 CDK3 ATP2C1 AP4B1 GCLC CELF5 LTAP1 TAC4 TP63 IFNGR1 MEX3D SH3BGRL3 CNIH3 ZBTB43 TSHR TNFSF14 PRDM2 CTNNBIP1 INTS2 TRIB1 MICB UBE2D3 PRPF40B TENT5C UBC CHML ATP6V1C2 HSPA6 FBXO44 TAGAP CD82 MYOM1 AP1M1 KIF21A C2CD4A GATD1 CIROZ CT45A3 BHLHE41 B3GNT7 SPRED1 MAGIX TRPS1 DOCK11 GRWD1 ACO1 SATB2 BOD1 FAM20B TRIM16 TMEM212 MAPK10 CACNG2 DNAJC21 SLC1A2 GRHL2 ANOS1 KMT2C AP4E1 CACFD1 EGFLAM MSN HSPB8 MTPN NMD3 ACYP2 MYOM3 HSPA4 NABP1 PDE1C CHRNA5 CBLB CD5 LMTK2 TMEM263 SHOC1 SYT8 NRSN1 ENOSF1 OAZ2 BLOC1S5 UBR1 TRAF6 MOXD1 NR3C2 ARHGAP18 GSDME RAP1GAP2 C8orf74 UBXN11 ERAP2 TMEM132A NPNT UBE2J1 HMOX1 TSPAN5 GALR1 DLC1 RP1L1 LGALS3BP IL4 ANKRD30A FAT3 BCOR USP26 CRY1 ZNF292 TRIM26 DLG2 LPIN2 MB21D2 PNOC PCNX1 PROM2 IER5 GSDMC TCTN1 HAO2 CGAS BCL2L14 ADGRG6 HIPK2 CRYZ NUFIP1 SPATA12 EMP1 C1orf105 CA5B SCAND3 MTCH1 UBE3C NKAIN2 KHDRBS3 SLMAP MRPS25 RFXAP PRKD2 CALHM4 PTPA LAMC2 HNRNPU TFB1M CASP14 CA12 GINM1 PRUNE2 ABI3BP MMD CAV3 MDM4 DAB2 BCAR1 ARL14EPL NTSR1 SPMIP3 FOS LY75-CD302 HSPA9 TSPAN13 AASS ADAM17 TTC8 SULT1C2 OTULIN PKNOX1 SLC16A7 CDC5L SLC7A5 GLIS3 CSNK2A3 RAB39A COLGALT1 PMP2 WDR13 SHISAL1 LRTM1 TEKT3 AHR NDP PLB1 FAM184B BRS3 APAF1 TMCO5A S100A10 RTRAF TEX46 ATXN7L3 COL11A1 IL38 HERC1 PHEX CAV1 CTC1 FBXW9 EHF LRPPRC PURG TNIP1 APLP2 C19orf25 HRC ZSCAN31 APCDD1L RANGAP1 TSPYL4 PKD1L1 TNFRSF8 TNXB SPATS2L GNA11 ITGB1BP1 FAM107B BCAS1 CLIC2 FTL BCL6 RAP1A EYA1 CFAP91 CCT2 FASN OTUD1 CENPL CDH13 SLC3A2 BMS1 MOK TMEM200A SVIL CACNB2 TMSB4X TRIL ITGA2 CAMK2D MPG RPUSD2 KHDRBS1 DHRS3 EPS15L1 IL20RB TOR1B EEF1A1 ERBB4 CUX1 GRID2 ZNF148 ALX4 TENT5A FAM111B LRBA RUSC2 DUT FAP NUCB2 CAVIN4 NR2C1 ATP6V1C1 USP44 KLHL14 TMC1 TAAR2 TRPM8 DDX1 ARHGAP6 LETM2 AKAP1 RPA4 JMJD1C HSPH1 GAS7 SKIL HSP90AA1 SMAD1 EPCIP TMEM97 TBC1D30 IFNB1 RSRC2 COPS7B GREB1L COL1A1 MYL10 OPA3 MYO10 PRTFDC1 NECAP2 MFHAS1 SPR FKBP4 DNAH10 NFATC1 RCN1 BATF3 C12orf75 INO80C IQCN PTK2 TEAD1 NSMCE2 ABHD4 OCA2 SH3GL2 CLEC18B BAIAP2L1 SLC6A9 GPC5 BID RAVER2 TMEM87B HSPA8 TTC16 MACROH2A1 CSTF2T CCT5 ELFN2 FAM13A PGM1 UBE2V2 FOXH1 IGLL5 CACUL1 PTP4A3 GPN1 TPST2 PRDM1 CARD14 SLC35F3 RPH3AL CDC14C ASAP2 MBNL1 KLHL26 CLK4 UPP1 SLCO5A1 MTHFD1L ARHGAP10 SBK3 PCBD1 LINGO2 GTF2A1 STEEP1 CLDN14 KCNQ2 IL34 SPRED2 EIF2B5 OFD1 SAMD13 NUCB1 PRSS16 ZAN NECTIN1 DAXX LMBRD1 NKAIN1 NUFIP2 PARD3B TTLL11 DOCK9 GRK5 NOP56 TYW5 FOXP1 RHPN2 CCDC190 MSANTD4 NAA50 KLHL38 USP3 DGKE TINAGL1 ADAMTS1 DIXDC1 INO80D FRMD1 SNX9 LPAR1 HIBCH C11orf96 KDM5A IQCK TEF CAVIN2 AFAP1 DDIT4 ABCA13 BATF RAC1 MRPS30 LOXL1 NFKBIZ MST1R MED29 CD300H EPHA5 CLDN2 FRMD6 SFT2D3 EPHA7 CMIP C15orf40 ANKRD37 TBPL2 PDE4B TMCC1 PTGES3 EEF1AKMT1 IQCJ RAD18 ZNF852 LDHB SCYL3 GPT2 E2F8 PRDM5 POC5 RAB42 ST7 KIAA1671 CHRNA2 NKAIN3 NXT2 EFCAB11 LHX3 CCT7 LIMD2 KIF9 RAI14 ACAD10 SGIP1 DIRAS3 MCRS1 PPP4R3C TPD52 ARB2A VGLL2 PALM2AKAP2 ANKRD2 NOCT QPCT COQ8A SCG2 POLQ DARS1 LRRIQ1 RAPGEF4 CACNA1H AGAP3 ISY1-RAB43 ANKMY2 SLC19A2 PAG1 BTBD16 CCDC80 RAPGEF1 P2RY1 SLC16A4 MBOAT7 AKAP6 RFX2 RBM43 PLXNA4 ITPKA MRPS23 SPINK7 TRAF1 MRPL53 SAT1 ELK4 COL21A1 ZNF747 COA8 LTBP1 TAX1BP1 PPP2R1B SERPINE2 TM2D2 ITGAV NCF4 ERI1 DDX3X SLC30A8 LDB3 BCKDHB NAT10 KLF6 PRKCA GPR180 CALCR ZNF580 ALDH8A1 TRIAP1 ABTB1 STK39 FYB1 FLYWCH1 PNLDC1 PHF8 RHOH CDH3 HRH4 TTN CREB3L1 TPD52L1 SERTAD1 CACYBP AFF3 BAIAP3 SYT7 CCT3 CACNA2D1 SRPK2 AHCYL1 FZD1 SLC5A3 GTPBP3 PPP1R1C GBA3 PGLS HYPK MTRF1 PNKP LRRC30 TCEAL9 NUDT12 LRRTM3 STRIP2 INSC LIPG TMEM233 PEX11G ALOXE3 SLC16A14 DOK6 REP15 ADGRV1 THUMPD3 SLC35F4 GBA1 CDC42EP3 STEAP1B ANKAR FGF3 TM4SF18 SELENOI DNAJC1 ATP5MC3 SLC5A12 PRRC2C NRBF2 SIAH2 LSM4 PNRC2 ATL3 FABP6 GNG7 ADCY3 ACSL3 NEK7 AMOTL1 ADAMTS3 TCF7L2 LBR TRPC5OS MR1 PSD3 KANK1 FAM241B MBP STS MTMR11 KIRREL1 B3GNT5 RPIA MAGI3 COPS7A METTL27 ID3 KLF2 MOCS1 TEK ASB17 CYP27C1 DNAJB4 ZFP36L1 DNAJB6 TFPI SUCNR1 SKA1 PLCD4 AHSA1 ITPRID2 ANXA3 MRPL1 SIX5 CCNG1 ADAMTS2 FSCB MMP12 PGAM1 TUBA1C EYA2 NACA2 CD63 PRKAB1 FMNL2 SLC39A1 TMEM65 KCTD1 CD226 HSD11B1 CD180 SMCO2 GINS3 USP5 ABR GALK2 CREG2 WDR38 HS3ST1 RIMS3 CPN1 KCNK10 NECAB1 QTMAN NANOS3 GPR19 JADE2 PPIAL4G STAMBP ARHGAP24 SLC7A8 PPP6R3 EXT1 CDH23 CCDC112 TMEM267 KCNJ15 ALDH1A2 ERLN PCMT1 PIM1 TMEM127 TBC1D2 COL14A1 CFAP418 B4GALNT4 MPDZ MCHR1 HGFAC SCML4 PTDSS2 PFKM ACOXL LRIF1 NAV3 VRK3 ZIC4 MAP3K6 GPR156 MUC5AC ATXN2 PTPRO AZIN1 ECE1 TOP1 NKRF SMPDL3A GSG1 FIGN SOCS1 USP22 ACVR2A MINPP1 CWH43 PDK1 PSAP KCNN4 NIPAL3 KSR1 ASTN2 ARL14 RFC4 PDE7B ABL1 SMYD2 NTAN1 NR5A2 TEX26 SH3PXD2B PACRGL OAS1 ASCC1 HOMER3 ENGASE PPP1R18 MPC1 SPP2 DSC3 EFHD1 OPRM1 SOX9 TSHZ1 TARS1 PPL PRIM2 KANSL1L TMEM95 LMAN1 MGST2 SUN5 NAT16 C8orf82 CLSTN1 UBR2 PRR13 DAPL1 TUBB3 NDST4 HSBP1L1 CCDC57 SPAG17 ARHGAP19 NT5C2 KCNJ6 P4HA2 PXDN TGFBR2 SMURF2 CCDC179 FABP5 EIF4A2 ST6GAL1 DYNC2I2 IL4R DMRTB1 MATR3 NPAS2 TMEM18 CHGB MAPK13 SRD5A3 GNA15 TEX53 NGEF PLOD1 FBXL14 ARHGEF3 MAPKAPK2 LRRC4C SUGT1 CRMP1 QSOX1 IFFO2 ME1 HNRNPF LDB2 ZNF804A PDE4D WHRN SYBU JPH3 USP35 DNAJA4 EIF5 CLDN12 DNAL1 GAL3ST3 FGF1 RRAS RUNX1 SCN1A KIF1A RNF180 GPX8 RPTOR BRI3 CYP39A1 GABARAPL1 SMYD3 CFAP92 BCAR3 DYSF HMGB4 ZC3H7A MFGE8 SMIM30 MYH9 FOXE3 RHBDD2 TRAF3 AK2 GTF3C3 CSF2 SLC2A9 LY86 ST13 SERAC1 GOLGA4 TAS1R2 SIPA1L1 FBXO27 TICRR ALPK3 MYLK4 PRKAG2 DNMT3B MYO5C RNF43 UBR5 SLC13A1 RNF169 CDH12 ILF3 TOB1 PMP22 SERPINA2 CCDC93 TSEN15 FAM151B NGB HTR2A TUBB1 AP5Z1 CSMD3 HAND1 EFCAB7 CCNO VSTM5 FOXK1 LAMP2 KIAA0586 NUDC PNPO PLA2G3 MMP16 GATA5 RPL24 BRF1 PUS3 LTN1 CASP7 ANKRD42 KIF2A ZNF774 ACER2 PECAM1 ABHD2 APP ACACB KDM2A HNMT ALK ASPN ARRB1 GIMAP8 GLTP AIPL1 CDKN2B TRMT112 OCIAD2 PTMS RBBP6 SRFBP1 LRP4 ZFAND3 NTRK2 PMS2 MRFAP1L1 PLEKHG1 CLIP2 TMC7 CCT4 TSPAN16 NSD2 GSK3B HSP90AB1 NDRG3 RSPO2 RPL38 FADD BMP3 HMCN2 SPINK14 CSTA FZD2 MTDH PROX1 HTR1F SCML1 GRID1 SRP14 INPP5A KLHL25 SLC1A3 OGT CPD CGA POT1 MRPS10 ATP6V1G1 C10orf90 GRB10 ETNPPL TLR5 CHORDC1 PDGFC PALLD FAM47E GPIHBP1 SGMS1 PLAUR LMAN2L CCDC88C CADPS2 MCCC1 GNPDA1 IL36R TNFSF18 DOCK10 CFAP97D1 KDM4B RNF216 HELZ C5orf47 SCARB2 SLC43A2 LIMCH1 BEND5 COL28A1 N4BP2L2 ALG9 MBOAT2 FCRL6 CLVS1 IDS CAP2 KCNMA1 ACVR1 FBXO15 GPBP1 LAP3 AMIGO2 ZBED3 MT4 GPR78 DMRT2 FKBP7 STMN4 FXR1 NR4A1 USP53 IBSP S100A6 RTL9 RIOX2 FGF16 ABCA8 SYTL5 MINAR1 STK40 AANAT PABPC4L PPM1L SPIN3 MSR1 EPHA3 KAZALD1 MT2A SQOR LARP4 SEMA3E HSPB1 ANKLE2 BTBD2 MCFD2 PGAM5 FNDC1 SPMAP2L ADAMTS15 RPL29 ANK2 LRRFIP1 CLIC5 LAYN PGK1 SLC10A6 RMND1 MEFV DAP ITGA6 GRXCR2 SNX3 STBD1 SACS DEGS1 SAMD5 KALRN PTOV1 NSG2 C1orf94 UCP3 DFFA CPNE8 ETFB PHACTR3 CACNG6 ARHGEF7 OXNAD1 S100A11 RAB4A PTPDC1 AK4 STRAP TBC1D31 SMPD2 ACOT11 C4BPA NINL DNAJB13 PYGL NIM1K SRSF6 KCNS1 L1TD1 ZMAT4 STMN1 GPD2 LYZL4 SENP3 FAM81A MGAT5 TEDDM1 ODF1 CACNA1A TNS3 UQCC3 TMEM200C CLCN6 TBC1D16 CXCL8 CLINT1 MTSS1 NUDT9 MTRES1 RAB36 ATP13A2 NCOR2 FNDC3A RPE GDAP2 ANO6 MEPE GAK CASK CABCOCO1 TIAM1 NDUFV2 DSG3 ELOVL5 SERP2 WNK1 GALNT2 SMARCA1 PLEKHF2 ANKRD60 UBXN2B CSNK2A1 LRRC17 KPNA5 RALYL LIFR CD34 ATF7IP TENM3 NID2 SDC3 SEMA4B CSMD2 CYB5A SAMTOR KCNH8 ZBTB8B LOC124906010 GREM2 TNFRSF10A DYNC1I1 TRA2B ARHGEF4 CELF2 YWHAG PNMA8A SPRED3 EIF2AK4 NCALD RPS6KA3 STARD13 EDN2 FBXO28 VSIG1 ETV4 DPYSL2 SASH1 GOPC CCDC187 PARVB NMNAT2 MRPL33 SMIM10L2A UGT2B7 TM4SF1 GRHL1 TLL1 GPATCH8 PDXK STIP1 METTL8 LRRC23 PRMT2 EEF1G SH2D4A GSTA5 PDCD6IP PPID PMAIP1 MARVELD1 SLC19A1 USP45 GMDS GDNF EPS8 FOXP2 MTSS2 RFPL2 ANP32B NPEPPS AOX1 NCOA4 HNRNPA2B1 SSH1 YWHAZ POFUT3 PKIB SYNE3 TPTE LOC400499 NECTIN3 JPH4 DAZL CD2 NOTCH1 ADAMTSL1 TNC SEC14L1 KCNK13 XPNPEP1 GTPBP1 DRAM1 SUSD1 ARHGEF16 RDH14 HAO1 GNGT2 FBXO11 RNF19B KICS2 METTL21A COL5A2 GATA6 FBXL18 ABLIM1 HERC3 SRPX SCNN1B LYZL1 MOB1B FKBP8 SLC12A7 NFIL3 ZFYVE28 CALM2 PXDNL RAPGEF5 VCAN CYP11B2 LMBR1 ATXN1 ZFYVE21 MRPL13 CPEB4 ANKH PRKCSH OSBPL6 MAT2A GLIS2 SLFN5 TLK2 TEX14 NTN5 DSCAML1 PDGFB LRRC63 NSUN3 GMPR COBL SLC35B4 PARD3 RNF149 ATP6V1H PUM3 LONRF2 RTN1 EPHX1 RBFOX3 LIMS1 PLS1 ETS1 CAPN8 ADNP2 SNAP23 MRGPRD SETMAR NAIF1 NPAS1 FEM1A KPNA1 ZFYVE9 INSM1 FANCL C2CD2 KIAA0040 SLA PIK3R1 TMPRSS9 F3 MS4A2 CNRIP1 SLCO3A1 POLD4 PPA2 MAP4K4 SLC60A1 HOXB13 GLI3 CELSR1 PID1 WDR72 BZW2 GARIN5A KDM8 WHAMM ARHGEF12 ARMCX4 BMERB1 TPP1 FBXO33 PLPPR5 RAX SLC2A4RG TBX18 NT5E SELENOH PHLPP1 SYT2 DDX47 VAV3 SLC29A4 KLF5 KLRG1 ECI2 FLT1 BDKRB1 MED13 DTX4 SH3RF1 PARK7 GBX2 OLA1 MUC3A TMEM130 AZIN2 C17orf67 GOLGA5 HAS2 HTR2B CCN1 KLF4 POLD1 SLC2A1 JUN PRG4 ITGB1 INSR MAP1B HPS1 RIN2 GATA3 HIKESHI SCUBE3 POLI ZNF703 HNF1B FRK SLC9C2 SPPL2A DICER1 PHF21B CCDC117 CTBP2 CNOT2 ARL4A WBP2 VRK2 NDUFB4 RHOF SCHIP1 FAM133B GJA1 NDRG1 YEATS4 UCHL1 PCOLCE2 COL26A1 CLUH PAQR3 ZNF394 PRNP MAP10 ATAD2B CHD3 NFAT5 PRDX6 ZNF354C CBFA2T3 PLXNC1 MSH2 NOP58 WIPF3 CHRNA1 GNB3 C4orf50 P4HA1 WNT3 EGFR KCNE4 WIPF1 OPHN1 DHRS9 INCA1 ABHD3 PRKD1 SBNO2 MMP13 BAZ2A EVA1A RGS2 SEL1L CPEB3 LMF1 APBA3 VCF2 TTC23 RAPGEF2 GNA13 SLC2A2 USP47 ARHGAP17 SAMD8 PRICKLE2 SLC22A16 C6orf132 EPB41 SPTAN1 LDHAL6B SPHK1 LRRC70 OTOL1 KCTD11 CLNS1A IGFL4 ASPH TACR3 RGL1 SP7 PHF2 PPP2CA C6orf118 KDM4E CYP24A1 SOSTDC1 TTLL5 ISL2 VAPA PNPLA1 FAM117A MED4 SAXO6 OR6J1 SCFD1 SLC39A14 ARK2N TIPE3 TGM4 CDKN3 PRELID2 MPZL1 UBASH3B TTLL4 COPA MEOX1 SNRPA KCNK2 CPAMD8 MLKL AGR3 CUL4A FAM107A SLC35F2 AGPAT4 TMEM131 TNFRSF10D ACTN4 SLC38A1 HSPA1L BAG2 SLC39A11 SH3RF2 FOXN3 FBXW10B PAMR1 KLF9 STAG2 NR2F2 TBL1XR1 FOSL2 CADM2 SEPTIN11 CNGB3 STAT6 TRAM1 TAL2 MCU EIF2AK2 PIK3CG SPHK2 RAB40A RBMS3 CHP1 LIPH SLC25A16 OGFOD3 MTA3 CRYAB ERN1 ICE2 SLC25A10 OSBP2 PHTF1 DDR2 DSEL TCF3 CENATAC CWF19L2 CSNK1G3 UBR4 UBE2E1 CDKN2C PLET1 MTAP EVA1C TRIB3 PTGER1 MATCAP2 SFRP1 ZNF618 EFNA5 GLB1L3 CCT6A DNTTIP2 NUP155 EDN3 ZSWIM6 FAR2 MSI2 MORC3 SLF2 IGF2BP1 ABTB3 PLEKHA6 RNF8 PSMD10 C1orf226 ATP6V1B2 FILIP1L OAZ1 TMTC2 HHLA2 HSPD1 CUEDC1 FMN1 OLFML2B STAC2 DNAJB1 TEX48 SIX1 ANK3 LRP5 CASP8 MALSU1 WDR83 ABLIM3 TAF1B PXDC1 SLC39A6 YWHAQ ITPR2 TCP1 TRIO THSD4 UBE2I PRDX1 RALY DCHS2 MNAT1 HOMER1 ANXA10 MYBPC1 MICALL1 LAMB1 EFEMP1 ZNF706 UQCRHL RBM3 AHCTF1 SLC22A23 PLA2G4E RAB11FIP1 ABCC5 ST14 SPTSSA ZNF76 USP13 PPTC7 PTPRK NDST1 CD46 ATPSCKMT PXN TCIM RFTN1 PPP1R15A FUT5 DEK SLC25A37 ATP9A CYP2R1 PPP1R13L SH3KBP1 BMP6 NXN TUT7 DUSP2 NPC1 FMO4 PTCHD4 KCTD15 UNC5D E2F7 LZTFL1 BUB1 LYST KCTD3 RAP2B ACTRT3 DUSP1 C1GALT1C1 REDIC1 MITD1 ARL8B EPGN SAXO1 FAM219A TMEM164 GCOM1 CCL28 ISYNA1 IL22RA1 CCDC185 PLOD2 TSPAN11 CLDN24 ADM CSGALNACT1 CSRP2 CENPU ARHGEF37 CDKL3 TRPV4 SPINDOC GADD45B RNF32 BANF1 DNAJC5B CNNM2 EFR3A TRIM2 SPINK9 TAFA3 OPRK1 DNAJB2 CNKSR3 VSNL1 PDE8A OPA1 ACTC1 LRGUK TCP11L2 IRAK2 GBP3 SLC2A12 TMEM250 HIVEP3 PI4K2B FLVCR2 NR0B2 LYPLAL1 EVL DGKB SUB1 LRP1B PARP12 GALNTL5 ZNF875 ADGRA2 LRFN5 PDE3A IFRD1 OLFM2 CYP26B1 ADCY7 EXOC7 EPB41L4B PKHD1 HSPA1B CCDC60 C12orf42 PWWP3A USH2A RPH3A CRYBA1 AP1S3 CAPN2 ACTL7B THBS2 PPM1B COL9A1 SCN8A MBL2 MARCHF6 RANBP3 ABCC1 C5orf46 ZNF322 TEX2 TACC1 EPRS1 LGALS3 DNM3 COL4A5 BCL2L1 TSPYL2 TNFSF4 TLE1 C12orf71 NTNG2 CR1L TREH DEDD2 ST3GAL6 COX18 TENT4B STXBP6 PPIC IL1RAP ABCC3 SUDS3 INPP4B SPEN DLEU7 TATDN2 SLC46A2 OTOS NRROS PRRG1 TRMT5 FTCD ROBO2 LRMDA TTI1 UQCR10 SMURF1 OSBPL1A TRAPPC9 CDC42BPA CLK1 ZBTB35 RBPJ MUC13 ARAF LNPEP ARL4C MREG NEBL FIG4 UGT8 RIMS1 SPATA6L MAPKAP1 SEPTIN9 ATF3 MDGA2 ACTR3 TPBG PHLDB1 CDC6 GPR151 CSRNP3 ADGRF1 LRIG3 BRWD3 TAF3 SELENOW ZCCHC2 BAG3 DCBLD2 NOP53 NFIB HSD17B14 MAP2 ZNF275 DISC1 MTX2 SPIDR MBOAT1 DLG1 TRIM43 GBE1 QTGAL NCK2 ZNF557 ZBTB7A TANC1 BHLHA9 AGBL5 NKX2-6 PHYH SLC38A11 TOM1L1 STAT2 FAABTP CTPS2 RUVBL2 MORC4 SORBS1 UBE2QL1 RAB40AL POLD2 TRIT1 JSRP1 OSBPL3 EARS2 PHLDB2 CKS2 CAMTA1 ZNF83 RBM25 CDYL ENKUR TMEM154 MYH15 HEMK2 ADGRL4 RAB27B RHPN1 IRF2BP2 TLCD4 FCGR2A BUB3 DNAH5 APEH SMIM20 USP9X SPO11 SEMA3D ARHGAP29 SLC12A2 TRAK1 SCG5 EGR3 MRRF MARK3 SLC22A1 SOD1 VPS37D CGGBP1 LIAS PRDM10 QSER1 TAB2 ARHGEF28 ZC3H4 SLBP SPARCL1 LDLR CP UBB ING5 IRS1 SH3GL3 SOS1 DEFB112 MYLK PLAC1 ZNF169 KCNG3 TBC1D32 UBE3D STK38L ARHGAP26 YIPF1 SHH ZBTB20 ADAM19 DEPTOR CEACAM21 SAMD4A PLEKHG7 TECRL APBB2 AICDA NCAPH2 ESR1 HSPA4L CLU KAT5 RPLP1 CTTN PAPOLG TMEM106B CFAP43 LPAR3 IPMK GDF15 SPMIP5 MALT1 KRIT1 SLC28A1 SIM2 CCDC88A NR2C2AP PDCD1LG2 E2F3 CLEC2L CTNNA3 SMG9 PRAC2 ARRDC3 CCDC159 CAB39 HEPHL1 SYNE1 PTF1A KIAA0513 ARID1B ZNF227 SNTG1 RAP1GDS1 POU2F1 SEPTIN10 EWSR1 DCAF1 PLEKHA5 XPO1 BCO2 PRKAR2B VPS29 TET2 HABP2 LETM1 EBPL DLX6 DNAJA1 CTCF CEP350 TNFSF10 KIAA0408 DUSP5 ARRDC2 NEGR1 AKAP13
